Paper: PMC12122724
Gene lists read by software from the paper's tables and supplementary files (Rummagene). Names were converted to human gene symbols, whatever the organism studied; row order is not kept.

Column: 41467_2025_60028_MOESM4_ESM.xls-TableS3-Supplementary_Table_2_Marker_genes_of_six_molecular_niches_based_on_spatial_transcriptomics
Genes (237): H3-3B LGALS3BP SMARCD3 IGFBP2 A2M FAIM2 ENO2 HLA-DRA TAC1 WFDC2 CSN1S1 CCL19 DBI CNN3 ERRFI1 LY6H ZBTB49 PHACTR3 MDK EPCAM CD164 NHERF1 UCHL1 CALB1 TPH1 PRLR C2orf72 TSHB STMN1 RBP4 CNKSR3 TSC2 TSPO SIX2 GADD45G EZR NICOL1 GADD45B BLCAP RASEF CKB RNASE1 PRL MERTK BCR ELMOD1 DGKK NELL2 RALGAPA2 TMT1A PITX2 FSHB GH1 DLK1 HOPX EPAS1 KANK1 SEZ6L FGFR3 CALM2 TMSB4X VWF EDIL3 DCXR IGFBP6 TFPI2 NNAT SLC40A1 TGM2 TMX4 TSPAN1 FMO5 PNP STMN2 SLPI JAG2 INSR ENPP2 SPOCK1 IDH1 PLAGL1 TIMP3 FGFR1 IGFBP5 PMAIP1 CD79B IGFBP7 POMC APOE NECAB1 FST ID1 SLC32A1 ARMC12 GZMK SUSD1 SCD PCSK1N TLE5 CACNA2D2 ACSL6 PLVAP CRYGD NTS TBX19 CHRNE SAT2 ADIRF GHRHR PCP4L1 MGP ECEL1 LTBP1 CD74 CHGB PCOLCE2 TAGLN RGS5 CRIM1 ARHGAP36 CALY GPC4 CEL FN1 GNB3 COL12A1 TFDP2 PTMS VTN PTN RTN1 GATA3 SERPINF1 CCN2 CSRP1 PEG10 ALDH1A1 NLRP1 DIRAS3 NENF CITED1 TRIM29 KRT18 MGLL PRKAR1A SERTM1 LHB COL9A2 GAL SSR4 NDN DCN COL18A1 KRABD3 MYL9 IGFBP4 BBOX1 BET1 B2M NSG2 CHGA HTATSF1 PEMT DEPP1 S100B ID2 CAMK2N1 PIGG FCGRT RAMP1 OTOS RGS2 GPC1 CGA FKBP5 SMIM14 BGN ZFAND5 MYO15A TIMP1 TLE1 RCN2 SERPING1 HLA-E ASCL1 NOTCH3 HARS1 F3 ABCC8 CST3 IGSF1 PTP4A3 RAMP3 PWWP3B DIO2 GNAS KRT8 AMOTL1 RAB3B NPNT GPC3 MIA CSN2 IFITM2 MAMLD1 CNR1 KCNIP2 C1QA TTN VIM FBXO31 CLU ECRG4 CRABP2 C1QB IGFBP3 S100A6 SH3GLB2 HLA-C APOD SPARC PPIF RASD1 SLC16A12 FASN FGF7 ATP1B2 PPM1L MGARP SST IFITM3 CA8 ZFX SCG2 TFEB SORCS2 GJA1

Column: 41467_2025_60028_MOESM5_ESM.xls-TableS2-Supplementary_Table_3_Marker_genes_of_six_major_PitNET_tumor_clusters
Genes (964): CDKN1A PDK4 SUSD1 NEU1 PSME4 CELF2 BTG1 CLDN3 TRNP1 RGS16 GTF2B SCD ING2 GNG3 PLAGL1 WFDC1 SSTR2 CDK6 CCDC28B C1orf115 CAMK2N1 PKP4 ENPP1 PTP4A3 GSTT2B PKIB FBRSL1 EIF4A3 MAF ACTB MCL1 CRYBG3 ANKS1B MEIS2 ATP1B2 ZFX ANGPTL7 RXRG LMNA SLC16A12 CD52 RXRA ASCL1 DOCK11 H2AZ1 AR CEND1 RDH10 CITED2 COL6A1 DEGS2 PLCG2 CARTPT THSD7A MID1IP1 USH1C NR2F2 POLR2J3 MKNK2 GYG1 TMEM150C STX3 PLCXD3 SERPINI1 CCL4 LARP6 NPC2 MRPL1 SYNM AFDN GCNT2 BLCAP LGALS3BP GZMH GJD2 SERPINE2 NRXN1 LEPR PCDH9 MIF DMRTA2 FOLR1 SERPINA1 SRCIN1 TLN1 NEBL SLC25A4 CALB1 EPB41L1 TRDN NPNT RHOBTB3 FAM217B NEFL RASD1 DPYSL3 GATA2 AMIGO2 PSME1 TCEAL7 TIMP2 RNF157 GADD45G SCN1B RPGR LRP1B USP53 ERRFI1 SMARCA1 PDGFD OLFM1 MAP1LC3B NFE2L2 CYFIP2 LYAR S100A13 BCAT1 ID4 TGFBR3L CXCR4 DHRS2 COBLL1 NCKAP1 PLA2G1B ATP1A2 PPP2R2B H2BC21 PDE3B ECRG4 NEURL1 TUBB2B PGM2L1 UACA LGALS1 ARHGAP36 UGT2A1 RHOB APOE AKAP12 CCND2 SRGAP3 TRIM47 TSPAN5 GPC3 IRAK3 TMEM130 DIRAS3 TAC4 CCND1 JMJD1C GADD45B DPY19L3 SCPEP1 UPP1 LIFR AKAP9 KLF6 ECHDC2 DEPP1 LURAP1L SYTL4 BRCA1 VMO1 CCDC86 LRRTM3 DSP PNRC1 H2AC6 ACAP1 SVIL RAB3B TOB1 SPARCL1 SAA1 CHD5 ARPC2 ATP8A1 IL6ST NSG2 FAM181B G0S2 ZNF791 CIART FADS2 QPRT SSC5D CLDN7 BSPRY SLC37A1 FST RGCC MAT2A PYGO1 INSR SRC TLE5 EDN3 ACER3 SAA2 BOC ARHGAP29 SSBP3 PALLD WNT16 CTXN1 GALNT12 RALGAPA2 ARHGAP26 COL22A1 DDX17 PEBP4 SH3BGRL3 ATAD2 PRXL2A OGFRL1 LY6E DUSP1 ID1 SOX6 STMN1 PAM THY1 SLC7A11 UTRN PTPN14 ISL1 SERPINB1 SLF2 MESP1 BAG1 GMPR C12orf75 RRBP1 ALKAL2 THRB STOX1 INSM1 CCL19 ADGRL2 EPHB6 COL28A1 MYH11 CACNA1A FBXO2 RGS10 NRBP2 GH2 MEIS3 SCIN GSTM3 APBA2 PTPN13 KCNB1 MAOB IGFBP7 RBMS1 NSG1 SORBS2 COL2A1 CCN2 GHRHR ARRDC4 IGF2BP2 COL1A1 DBI HPCAL1 ADCYAP1 LAMP5 SLC2A3 LIMA1 ARL2 GLUL ALDH1A3 PRDM8 GLIS3 PRRT2 POU1F1 MERTK TTN GDI1 NBL1 DDX3Y SH3KBP1 OSTF1 S100B H1-10 CIBAR2 MYL12B EGR2 SLC20A2 GATA3 LTBP1 MGARP CST3 YPEL5 LHB DGKK MLF1 MT3 SUSD6 TSPO ITGB1 LRRC4C TGFBR3 TAC1 MRPS6 DNER RAB27A CCNG2 CHD7 ACTN1 CEP85L PLIN3 CHST1 PRDX5 PAFAH1B3 NOS1AP CDC42EP4 NNAT METRN LRRFIP1 MIDN RGS2 BTN3A2 AIM2 LY6H NUMA1 SETX DDIT3 RBP4 TIPARP PER3 LMOD1 HNRNPH1 MYO15A ZNF827 PHACTR3 RPRM CMYA5 POMC PIK3R1 B2M TSHZ2 ITM2C PBX1 CCNL1 FRMD4B ODF2L GRIA4 FKBP5 PDLIM4 TEX26 NLRC5 ELAVL4 NDN PHACTR2 SGPL1 GPM6A TRIOBP HMGN2 NHERF1 ABRACL ENAH STK17B CXCL13 PSAP SOAT1 SST GRID2 CEP126 GAL KLRD1 PNMA3 DNPH1 CRABP2 RCAN1 CDH1 IFIT1 NFKBIZ PSMB8 SLC6A6 EGFL7 TMEM61 FRMD3 PXDN ARMC12 TBC1D4 PCOLCE2 SINHCAF ASAP2 PRLR BTG3 ASIC4 ANGPT1 KCNA5 SIX2 CLMP CLGN FHOD3 NR4A2 HOPX SOX3 ATP2B1 CPNE8 MYO1B ORMDL3 NLRP1 SGMS2 NFIL3 MIDEAS TNNT1 MARCKS SLC32A1 SOX4 SLC26A2 EPHX1 ARL4D CLDN9 WSB1 SHFL HIP1R FKBP11 NPIPA1 G6PD CAPSL CBX4 CGA TBX19 NRP2 MB STUM MCOLN3 BHLHE40 PIK3R3 RHOU VGF NFATC4 B3GNT5 PON3 ZNF467 KIF1B NPW SIX3 PITX1 DMKN DDIT4 EPB41L2 TMEM176B STRIP2 CHST9 SGIP1 LGALS3 ARHGEF12 OSBPL1A NTS GABARAPL1 SMIM10 PABPC1 LMO4 ABCC8 TBC1D1 ATOSA FXYD1 GJA1 NICOL1 SERTAD3 SCGB2A1 SCN9A NR3C1 ARHGAP10 CA8 CD99 SP140L ERN1 TPH1 TCEA3 EFNA5 JUP NCAM1 CSRP2 ADIRF SLC25A5 VDR OCIAD2 F3 NELL2 ZFYVE16 ZDHHC21 ELOVL5 DNAH5 CALD1 IGF1R CD200 TCEAL6 SMIM22 SKAP1 RIPOR2 CD9 PRR15 TTR IMPA2 SAMD4B FILIP1 MYO10 COL12A1 TDO2 NEB FAM184A ARG2 ABCA8 RILP AKAP13 SIX1 STK17A TMT1A EGR3 BET1 CIB2 CALB2 PEG3 H1-2 PITX2 ECEL1 ANK2 GBP2 RHOC GALNT10 RNF187 LAMB1 RAMP3 TUT4 CD59 COX8A ERICH3 FCGRT CITED1 A2M DCLK1 KRTCAP3 TLCD4 TPM4 CTSZ SULT1A1 FZD3 EBF1 PRUNE2 HTRA1 SERTAD1 PDE7A ATM KRT18 CREG1 TSC22D3 MPC1 CHRNE COL4A4 CRABP1 ELL2 ANXA1 CNR1 FMO5 TSPAN1 PTPRJ RALGDS DPP6 ZCCHC12 NWD1 RASSF6 CHD3 LRRC75A C11orf96 SDC4 NCAM2 FOXL2 PEG10 SPOCK1 ALDH1A1 GPX3 ISG15 LDHB CLDN4 RGS4 GPRIN3 S100A11 CFAP90 MAMLD1 ZFP36L2 TSPAN33 EMP2 BEX5 COL4A3 NTRK2 ITM2B NEFM PCP4L1 VAMP8 KSR2 FRMD4A ALDH2 ATCAY RAB26 LASP1NB SLC9A9 S100A6 SAT1 ABHD5 MAP2K7 HIPK2 THBS2 KAT6B PCSK1 MDK SAMD11 PAK3 BOP1 NELFCD TBL1X ZFHX4 CSRNP1 PSD3 WNK3 TSPYL2 CRYAB KCNT2 MINDY2 FBXO32 OSBPL11 RASAL2 H2AC25 GLRA3 SIX6 CACNA1D CHGA HIF3A DST MOB3B BLTP1 GSE1 MAPK10 ESM1 ACSL3 OTOS FAM107B C1QTNF4 CHCHD5 HERPUD1 PLD3 SPARC PLEKHG2 ARHGAP24 SLC27A3 CDADC1 NR5A1 RSPO3 INAFM1 PPM1L SPTBN1 KRT8 BIRC3 ARFGAP1 MAP2 SLC4A8 SCG2 XBP1 SEMA7A GZMK LUC7L3 H4C5 NKTR YBX3 CHGB MYBPHL KDELR3 C7 RACK1 GADD45A CRISP2 PFKFB3 N4BP2L2 CYB5A SLIT1 RCN1 TESC ARL4A RBP1 ATRX ZFP36L1 APLP2 TMSB4X ADCY5 TDRD9 TAGLN3 SLC25A25 DLK1 RALYL NCOA7 SOX9 KCTD12 DCP2 ABCA5 LDHA CAMK2G S100A9 PDE4D MRLN SRSF7 PRL CRIP2 TUBB4B CCDC57 SYNE1 FADS1 LDB3 TIMP1 SYNE2 IFI27 JAK1 IRS2 TMEM190 PRMT9 JPH4 FAM24B ANO4 GNB3 NEUROD1 SCN3B CDC42BPA RORB PNMT HOOK2 CST1 BASP1 STK26 ACSL6 PDLIM2 SLPI KIF22 ARID3A GH1 TPI1 PDLIM1 CETN2 QPCT TNFRSF25 GSTP1 IGSF1 ERBIN TP53I11 PAPPA2 KCNJ6 BICD1 CLU SOX5 KIAA0040 TXNIP ETS2 CADM1 CADPS KLF10 LPIN1 APOL1 DRC11 TNFRSF12A ZBTB49 ATP2A2 COX7A1 RASSF8 SEZ6L CCDC69 NHSL3 FFAR4 FSHB LAPTM4B GPC1 ID2 PMAIP1 WFDC2 DDR2 CHST2 MSX1 SACS CKB LMO3 IFI27L2 TRIM9 ADGRF1 CASK IL13RA2 C14orf132 FOXO1 COL11A1 TLE4 IGF2 HCFC1R1 SH3PXD2A EDIL3 SEPHS2 ABLIM1 CSRP1 CNKSR3 H1-0 IGFBP5 PBXIP1 TIAM1 GSDMD STOM DECR1 CALY PPP1CB KCNE4 SREBF1 SOCS1 GPC4 H3-3B STAT3 NFIA PLEKHB1 ENPP5 TMEM132A IFI44 MFSD6 CCDC85B PNP RASEF SP100 MORN2 TNRC6B PTPRN HES6 FHIP2B SLC44A4 RCAN2 TFEB PPM1K TMOD1 GFOD1 NINJ1 AKR1C3 OSBPL8 TIMP4 EPS8 RUNX1T1 FGFR3 SDC2 VCL NMRK1 FABP5 ITPRID2 DHCR24 AGO3 CCL3 TMEM176A ZBTB16 SLC40A1 DUSP6 CEL NECAB1 MEF2C ADCY3 RAMP1 HACD1 NPAS4 FGFR1 MAFF FASN DIO2 IGSF21 TLE1 STMN2 SNCG GAP43 SCGN TRIM56 SLC39A8 DIAPH2 ZBTB20 CREB3L1 SELENOP CAPG CPM LSAMP VASH2 PRLHR TSHB IRS4 GAS6 BCAM EZR ZFAND5 MYC STING1 CPEB4 AGT TNFRSF14 SLC12A5 TKT C1orf54 GRN FXYD3 IQGAP2 PTN ALPK3 LHFPL6 DBP SSX2IP RIN2 SPOCK2 IDI1 LTA4H ZNF385A EGR4 PRR15L ENPP2 CACNA2D2 MGLL ANKH JAG2 MAP1B SERPINF1 KANK1 IDH1 SGCD ZNF804A TSC2 AMOTL1 ARL6IP1 COL18A1 EMB BBLN DDR1 GSN TUBA1A DGKH CNN3 CENPC MXD4 COL9A2 RNF150 CTNNAL1 GNAL MSI2 FSTL5 SCD5 TPM1 OGA ITPR2 TCAF1 ACTG1 ESPN COXFA4L3 DAPL1 TMSB10 SPTAN1 RFC1 H2BC5 TOB2 KLF9 VPS13C ATF5 UNC13D ARL5B MYO6 PLP2 PTMS

Column: 41467_2025_60028_MOESM6_ESM.xls-Supplementary_Table_4_Marker_g-Supplementary_Table_4_Marker_genes_of_six_TPIT_tumor_subtypes
Genes (233): TMPO KIF2C CLDN9 RFC2 CIB2 PENK H2AC25 BUB1B GTSE1 SGO1 GINS2 NCAPG CENPN MDK LY6E MT3 FAM111A G6PD KCNE4 CLSPN GAP43 DEPDC1 ANLN PTTG1 PCSK1 CENPU NUSAP1 ZWINT TMEM106C TPX2 PLA2R1 C1QTNF4 MAD2L1 PCLAF NFIB NDC80 BRCA2 NR4A2 SPARCL1 CKS2 NOXO1 TENT5A C12orf75 NEB CENPH CITED1 ADCY1 RBP4 RACK1 RASGRP1 CKAP2 CCNB2 BHLHE40 KIF23 MXD3 RACGAP1 RRM2 MARCKSL1 KLF6 SERPINA5 CAMK2N1 KIF22 ZDHHC12 CCND1 LY6H BIRC5 MNS1 SCGN SAMD11 ANXA1 OLFM1 PLAGL1 CD74 ARPC1B PHLDA1 CDKN3 DIRAS3 PAK3 ORC6 CEL ADCYAP1 OTUD1 ZBTB49 CPLX3 KNL1 FBXO2 GADD45B ECRG4 SOCS2 NR2F2 STMN1 NFATC2IP TYMS TESC DUSP8 LRRC26 H2BC21 RAD51AP1 FOXM1 DIAPH3 BMP5 FILIP1L UBE2C SMIM1 TMEM190 CHAF1A DHCR24 CENPK QPCT PCNA GSDMD GZMK IDH2 TOP2A SGO2 H2AC6 CRISP2 WFDC2 TMSB15A ITGB3BP TSPO IGSF1 SLC16A12 TPM4 KIF11 NOP53 SST GGH PRKCB PLPP2 CARTPT AP1S2 CDC20 SMC2 MIS18BP1 XRCC2 SMC4 FANCI CRYBA2 PAPPA2 TUBB CDKN2D LIG1 ANGPTL7 S100B CD151 NEUROD1 ASPM ENHO PBK RRM1 CENPE PEG3 RNASEH2A UBE2T PHF19 EGFL7 CENPF ANXA2 GPSM2 C1orf54 WNT4 NUDT1 ASF1B KLK11 HMMR CDK1 NEK2 CENPM S100A6 ELAVL2 H1-2 CDT1 DBI LMO3 GALNT12 C11orf87 PALMD TNFSF13B IL13RA2 CDCA8 MCM7 CCNB1 PHACTR3 CDCA5 DHFR INAFM1 HMGB2 CLU DBF4 NFIX UBE2S PLK1 RNASET2 CENPW IGFBP6 ECT2 PMAIP1 PBXIP1 S100A13 CKS1B NRN1 PCOLCE2 SEZ6L METRN BASP1 FAM111B SMIM22 CXCL13 PAFAH1B3 SOX4 ARHGAP11A GAL NUF2 SPOCK3 DNMT1 TROAP KIF14 AGT KIF4A MKI67 COL11A1 KIF20B RYR2 DCLK1 RGS4 GALNT8 PRC1 TAGLN2 MESP1 WNT16 MB RXRG

Column: 41467_2025_60028_MOESM9_ESM.xlsx-Figure_1-Unnamed_5
Genes (28): IGFBP5 CD2 PRL CD3D SOX9 S100A8 PLVAP SLPI APOE RGS5 AGR2 VWF FN1 PEG10 NNAT SOX2 MGP GAL CD68 CD8A SPARC PTPRC A2M S100A9 IGFBP7 POMC C1QB VIM

Column: 41467_2025_60028_MOESM9_ESM.xlsx-Figure_3-Unnamed_8
Genes (113): CENPN PCSK1 CHAF1A CKS2 ANLN KIF23 CCNB1 ZWINT FANCI KIF11 DEPDC1 ITGB3BP RAD51AP1 STMN1 CDKN3 DBF4 C12orf75 NEK2 CDT1 IL13RA2 GTSE1 PHF19 RASGRP1 GINS2 DNMT1 MAD2L1 CCNB2 TROAP PENK CKS1B SMC4 ARPC1B MNS1 GPSM2 CDKN2D CDCA8 CENPH RRM2 ASPM RNASEH2A TYMS LIG1 ANXA1 CKAP2 MKI67 DIAPH3 RRM1 ORC6 FAM111A NUF2 DHFR NDC80 MIS18BP1 GALNT12 TMPO HMMR CDCA5 SGO1 CENPW CENPE CENPU MXD3 NUDT1 CENPF UBE2S ECT2 TMEM106C KIF20B ZDHHC12 PRC1 NCAPG CLSPN TOP2A SGO2 RACGAP1 TUBB ASF1B KIF14 KIF2C TPM4 TMSB15A PTTG1 CENPK UBE2C BUB1B ARHGAP11A CDC20 FAM111B PCNA RFC2 PBK UBE2T SMC2 DHCR24 IDH2 XRCC2 BRCA2 NUSAP1 NFATC2IP PCLAF PLK1 KNL1 CENPM TPX2 CDK1 CRISP2 BIRC5 MCM7 ADCYAP1 KIF4A FOXM1 GGH HMGB2

Column: 41467_2025_60028_MOESM9_ESM.xlsx-Figure_5-Figure_5c
Genes (20): APOC1 FABP5 MT2A LGALS1 PLIN2 CCL20 DUSP4 OLR1 RGCC NFKB1 CTSD SPP1 CCL2 BASP1 SDS GPNMB CTSL G0S2 VIM LGALS3

Column: 41467_2025_60028_MOESM9_ESM.xlsx-Figure_5-Unnamed_7
Genes (43): DUSP4 BCL2A1 DUSP2 CXCL8 RGCC PHLDA1 PLEK IL1B FABP5 EIF4E TNF OLR1 MAFF CCL2 MT2A RAB7B NFKBIA REL G0S2 IL1A SPP1 SDS TNFAIP3 PLIN2 NR4A3 CCL4 NFKB1 PLAU IL1RN CXCL2 PDE4B COXFA4L3 SOD2 SOCS3 ABL2 VEGFA ICAM1 BASP1 PIM3 CFLAR CCL20 KDM6B PLAUR

Column: 41467_2025_60028_MOESM9_ESM.xlsx-Figure_S5-Unnamed_9
Genes (921): CLGN CD52 PKP4 CITED1 HERC6 CACNA1A DSP LDHA BCL11A KCNA5 FAM120A RRBP1 CDC42EP4 TAF9 FOXL2 CDC42SE2 ADISSP CCDC59 ARID4A EGFL7 IL6ST POLM DBP IGFBP2 NRXN1 SREBF1 ATXN1 WASHC4 CNR1 WFDC2 PRRC2B SLC35G1 GJC1 F3 RFLNB DDHD1 MX1 TIMP2 PEG3 SLC32A1 PRKAR2A HERC5 TRIM9 CRABP1 FRY HSD17B14 C12orf75 FGF13 KCNK1 SMARCA1 TMIE PNMT SH3BP5 CSRP1 SVIL NR3C1 ST18 CLU NEURL1 H4C3 GALNT10 TAF3 ARPC1B HMGB2 NRN1 SIX2 BTG1 TDO2 MADD CDC42BPA SLC26A2 PGR NECAB1 PPP6R3 SNCG SELENOP SDC4 NCOA1 MYH11 DPYSL3 KRT18 NOVA1 BTF3 TAGLN2 ARRDC3 PRSS23 AKR1B10 COL9A2 TENT5A FGFR1 TMEM108 IFI6 PARP9 CKB IDH1 TPBG HACD1 MRPS6 SCN9A IFIT3 TCOF1 GSN JAG1 MSI2 ARHGAP24 UGT2A1 HMGN5 ZNF831 SDCBP SH3KBP1 PRLHR ABLIM1 RAD21 FXYD6 TUT4 C6orf62 LIMA1 EPC1 BICC1 FABP5 NPNT RXRG RILPL2 STK33 CDKN1A TP53I3 PRDM10 OAS1 SF1 ACTG1 GATA2 HYOU1 SEPHS2 LUC7L3 TACC2 FTH1 CSRP2 CKS2 SYP ASIC4 CORO1B CELF1 RUSC1 NHERF1 RBM6 EPHX1 MNAT1 NDRG2 CA2 FBXO32 EGR2 SLIT3 SSR2 SREK1 RBMS1 THOC2 HTRA1 NSG2 NSD1 PTPRJ ADD1 MLLT6 ZFX PTPN13 PACSIN1 RASGRF1 MCL1 RGS12 EPHA7 SRCIN1 ATRX PLXNA2 PLCG2 ZNF664 DSTYK CHGA GPX3 GMPR YPEL5 TMCC3 LHX3 SINHCAF ABTB1 PAK3 BCL2 KCNMA1 RNF157 ZNF207 NEURL1B AFF3 IGFBP6 SCPEP1 UTRN ZNF462 APP DNM3 CELF4 PSME2 STMN2 GLCCI1 ITSN1 ATP1B3 ZBTB16 CWF19L2 TRIP12 ERBIN AFAP1 SYT1 NCOA7 THY1 BLCAP SIGIRR SCN3B BRMS1 CITED4 SRGAP2B MIDN ROMO1 CEP85L EDA DGKH EVL KAT2A SPARCL1 RICTOR JAKMIP1 RHOBTB3 PHLDA1 C11orf87 PPP1R12B NCAM1 RPRD2 PRRC2A PGAM2 TPI1 MED13L RBP4 HIP1R ELAVL2 KRTCAP3 CACNA2D1 ZMYM3 RGS10 CARTPT UHMK1 ADH1B WDR74 KLF9 NR0B1 EIF4E H2BC21 GAS6 AFDN S100A13 CASC3 TSC22D3 SMIM1 BHMT2 EMP2 CHST9 RGS4 GLRX KLK11 HIF1A DRC3 SLC24A2 ADAMTS6 SPEG IFI44L DNPH1 CAPSL DOCK5 CLIC1 CEP126 COX7A1 PRH1 FAM107A PNISR IRF3 YBX3 ARL6IP1 HIPK2 AKIRIN2 TNFRSF1A KRT8 TRIOBP VSTM4 FRMD3 CCNL1 NR1D2 TRA2A PLPP2 ALDH1A2 PCF11 SLC1A2 CYBA EBPL DMKN CCSER2 TTC14 BMP5 SATB1 XPR1 YBX1 OCRL MAST4 TSHZ2 ERBB4 PRDX5 PLSCR1 PITX2 TSC2 DPYSL2 LNPEP CHMP1B ANKRD49 CCNO PRDX1 TRA2B LRP10 G6PD SIX1 SGTB GRIA1 GULP1 PSIP1 MAP6 EGR4 GAD2 STOM ANTXR1 NCOA3 BEX5 MAGI1 PGRMC1 ARHGAP36 CTNNA1 CACHD1 PLEKHB1 RBM25 ACTB GNG11 HOPX FDXR VPS53 PLP2 TUBA1B PPM1L PROX1 RBFOX3 HNRNPH1 LMO4 MEST RIPOR2 MPRIP DUSP2 SLPI ELF2 SPTAN1 ACLY DTNA CNTN2 LRRC26 WWP1 NEB SHISA5 STAT4 CD151 CCNG2 DYNC2H1 NFE2L2 UNC5B SOX4 ARL4D UBE2L6 DST PSAP CTSZ PPP2R2B NAV3 PSTPIP2 NEFM RIC3 ODC1 TSPAN1 TENM1 MAPT ATAD2 KIAA1217 ADD3 IL13RA2 TUBB2A NCAM2 CYB5D2 CALB2 MDK RTL5 SCGB3A1 DIO2 RABGAP1L ABI1 NEFL FKBP5 MRPL1 IK NICOL1 SCN1B TESC IRAK3 VOPP1 ARPC2 TMEM98 SOD2 KANSL1 NUMB CRB2 TKT AKAP12 ELAVL4 UNC79 LMO3 GDI1 BTBD7 ASRGL1 ADCY5 PTEN GPM6A HOOK2 DEPP1 VSTM2L SPINK2 ARHGEF3 RHOG PHLDB2 TNR POMC CCDC184 NEDD4 ZNF385A STAT3 YME1L1 SELENON CETN2 SKIL THRB MARCKSL1 RRAS2 NEUROD4 TMEM106C SORL1 ACSL3 WDR6 INSIG1 SRSF7 ATF7IP CPD RAMP1 TIMP1 PABPC1 AKAP9 NOP53 TOPORS SQSTM1 HNRNPUL1 C1QTNF4 SIDT1 BIRC3 NET1 CAST NFASC AKAP1 TMEM45B FAM53C DENND2A KMT2A DDX5 MAN2A1 ALDH2 ZC3H8 APOE TNNC1 TNC TPR DBI MAP1A BMPR2 EFNA3 ITPK1 PRCP HNRNPF ING2 SPATS2L C1orf115 LGMN BRWD1 LRRC4C CCNG1 LIMD2 CLK1 MECP2 TMT1A RASSF3 N4BP2L2 UGP2 SEMA6A FCGRT IRF2BPL ITGA7 IGFBP7 STX3 NFIB CYFIP2 FADS2 CD200 VASH2 AUTS2 CADM1 SLC37A3 RBM4 CTSD TAGLN3 AP1G2 CALR STAT1 LAYN FZD3 SSPN FNIP1 FOXO3 ADGRV1 CCDC14 CORO1C ATOX1 PLA2R1 ANKRD36 STT3B CD74 LDHB ANGPTL7 GALNT1 IRF2BP2 SYK ARHGAP6 MAP1B SST OSBPL1A AFAP1L2 EPB41L1 PRXL2A FARP1 TZMP1 LGALS3 CPLX2 BRD10 ARID1B GLUL FLVCR1 SHFL ITPR2 KLF5 CC2D1A SAMHD1 CAMK4 NOS1AP SYBU MTRFR DENND10 CGA RBP1 NUP160 DIXDC1 MAML2 TPP1 ZFHX4 H2BC5 PAK1 CSRNP3 RACK1 ADAMTS18 SETBP1 IRS2 CARHSP1 SLC43A2 ASH1L CRYBG3 OGA TMOD1 PSME1 EZH2 AGR2 AP1S2 RASGRF2 UBXN1 DDIT3 CCNB1IP1 NTAQ1 TPM3 WWC3 ZFHX3 DLG5 AFF4 DAZAP2 ARHGAP5 NPW SHKBP1 JMJD1C LAGE3 FAM161A MYO15A NREP ARHGAP44 TALDO1 GSTK1 CXADR DGLUCY TSPAN6 LASP1 CHST11 SLC25A5 TUBB2B IFIT1 CHGB CAMK2G ACVR1B TMEM123 TBX3 SSTR2 PFKP LRRN3 ITGA1 IFI27L2 NIN ZCCHC12 CCNI MAT2A ACTR3 EFEMP1 NR4A2 LCOR RBM23 PCP4 CDH1 OFD1 POLR2B CPEB4 ATN1 LAMP5 IFITM3 ABCC8 CDS1 SERPINI1 KCNN3 ST3GAL1 ENHO GRIA2 RIIAD1 RNF13 UBE2T NSUN6 PCSK7 DLG2 ALCAM IGFBP5 ATP8A1 CEBPZ ARHGAP26 POGZ FAM81B MXRA7 NMT2 VGLL4 ECRG4 SLF2 ADCY2 ZBTB20 LY6H PEG10 SFT2D1 SCML1 DDX3X LGALS3BP IRF1 DDIT4 UPF2 ABR HNRNPU APLP2 CCDC88A WNT16 TMEM47 NELL2 ASS1 CCDC86 SNTG1 SDC2 EPS8 GPNMB TGFBR3 NFIX ATP2A2 GDF11 BCO2 PCNX4 MIDEAS DKK3 BRD2 RNF213 SOAT1 CMYA5 CCND1 WTAP PCSK1 KHDRBS3 NOXO1 SMAD5 MXI1 ARHGEF12 AKAP6 HMGN2 PNMA2 NEBL FHL1 TNRC6C CALD1 CDO1 SLC27A3 SESN3 RHOC PTPRF LGR4 USF3 VEZT ROCK2 ATP1A1 BASP1 KANK1 TMEM100 OTULINL WNK3 MAP2 CTNNB1 CAPN1 SAMD11 PLPP1 TRPM3 TSPO SYNE2 CACNA1D JAM2 FFAR4 IL11RA TBL1X NGDN ZBTB44 ITIH5 CIT ERN1 FADS1 ANKRD36C BICDL1 SERPINE2 NCOR2 PACS1 PITX1 FNBP1 ZDHHC11B MSX1 ARHGAP29 COMMD6 NFIC ALKAL2 SGPL1 BMPER SYTL4 BHLHE41 TPPP3 REC8 UCP2 SC5D CCND2 WDR1 CCDC85B RAB25 NIPBL CABP1 SACS RNASET2 MGARP DRC11 PDLIM3 SRGAP3 MAP3K20 CCDC34 MS4A8 GSTP1 SLC2A13 TLN1 SRGAP2 GGT7 PKP2 CREBRF PRTFDC1 COX6A2 CRYBA2 ATF7IP2 HMGCS1 FYB2 CACNB4 IRS4 SPOCK2 CHD3 CAP2 SRGAP1 SERPINB1 ATP1B2 STAM FAU PAFAH1B3 S100A6 SYCE1L PBX1 CHCHD6 PCOLCE2 IQGAP2 FHL2 STARD4 NAT10 CYP26B1 RGS2 TOB1 ITM2C GNAQ PREX1 JPH4 ANXA2 TLE5 ENTPD1 GATA3 PRICKLE1 ACSL4 TNIP1 CPLX3 COX8A MPHOSPH9 CSTB GUCY1A2 ABRACL GALNT12 SMAD9 ABCA5 PHF21A ENAH C14orf132 AZIN1 GPC3 MEIS2 ERAP2 ISL1 CCDC112 RORB NSG1 LTA4H TCF7L2 G3BP1 GNB3 SNRNP200 NUMA1 POLR2L BTG3 NEFH ST3GAL6 SLIT1 COXFA4 SOCS2 GLRA3 DDAH2 SPARC MAOB MFGE8 CD99 ANKH PDLIM7 CFL1 CPLANE1 ACSL6 GPC4 PRR13 GPRIN3 KCNB1 LY6E GRAMD2B MAPK10 GYG1 JPT1 PTMS MLLT3 STOX1 RSPH1 AKR1C3 CDKN1B DIAPH2 LIFR TSPYL2 NCKAP1 KMT2E SLC7A14 SGSM2 CDH2 USP2 GALR1 CALY SPOCK3 TUBB SPOCK1 ORMDL3 RIGI CD9 NPC2 CD59 RDH10 RAB13
